Gene lists read by software from the paper's tables and supplementary files (Rummagene). Names were converted to human gene symbols, whatever the organism studied; row order is not kept.

Genes (143): HCN2 SRBD1 CLCN5 LIN28B KLHL31 CEP44 CCNJL GRK5 SPRYD4 SIK1 PATJ FOXG1 MIA3 SLC2A3 MAN2A1 CHCHD10 JARID2 SLITRK5 GCLM UBE2Z EPG5 TCFL5 BCL11B KALRN DTX2 NF2 CHKA SLC24A3 TNPO1 EPHA8 MYLIP SH3PXD2A HERPUD2 SLC4A4 EGR1 FAR1 NOTCH1 INSYN2A CTDSPL LARS2 TMEM143 NEO1 NLK PLPP3 ADAM23 NEFM NFYC CHMP7 PPCS ITGB3 GALNT7 PPP1R12C NFIA ARHGEF10 MYO5A NSMAF GLYR1 ROBO2 USP45 PCMTD1 USF2 RAG1 AACS ZNF253 DDX3X C2orf69 LUZP1 MAP2K4 XYLT2 AFF3 CHST7 MEF2D LRP1B GAA JPH2 TCF21 FNIP2 BTG2 GPR180 VASH2 CCT6A DCAF10 CDK5R1 NUP43 ABCG4 DKK3 SOX4 SERTAD3 AP1AR ARHGEF17 ITGAV BAK1 TECPR2 SELENOT LONRF3 CAMK2A NCOA1 HAND2 JADE1 RAB23 TRAK2 AKAP5 DENND4B GOLGA8A NFIX MARK1 EVI5 LMTK1 NR3C2 MRTFB ANKIB1 GOLGA3 PAX3 LHFPL2 UBE2W DCAF6 KCNC4 MMP16 BTRC UVRAG DNAJC30 OAZ3 SP6 RFX1 ANO8 MSRB3 HAND1 TMTC4 ZNF80 HNRNPU WDR81 GATA2 SERTAD2 CLK3 SIRPA SORCS3 RRN3 KIFBP MINAR1 RGL1 RRBP1 PEAK1 GRAMD2B
Column: medi-98-e17143-s001.docx-0-Symbol
Caption: Supplemental Digital Content

Paper: PMC6750300
